Paper: PMC10904927
Gene lists read by software from the paper's tables and supplementary files (Rummagene). Names were converted to human gene symbols, whatever the organism studied; row order is not kept.

Column: mmc2.xlsx-Sheet1-Supplemental_Excel_Table_The_prediction_results_of_human_RBP_regulators_during_the_early_embryonic_development_related_to_Figure_4
Genes (242): DDX56, COA6, RRP9, RNASEH2A, WDR36, MOGS, HNRNPK, XRCC6, FSCN1, BAG3, VAPA, RBM14, ILF3, MRPL9, RRP12, TFB1M, POLR2B, TUT1, MARS2, RBM6, RRP36, CCT6A, PIN4, LARP1B, DIDO1, TRMT10C, ASCC1, C11orf68, FKBP4, LSM10, APEH, EIF3G, VWA5A, HNRNPM, CEBPZ, NKAP, MRPS28, EWSR1, KIN, DNAJC17, FNDC3A, PUS3, EFTUD2, CCDC12, PACSIN2, RRP1B, ZNFX1, C1D, SUPT5H, PUF60, RRP1, RBM48, UTP6, EIF3D, GTF2F1, DDX51, CD2BP2, IMPDH2, SEC61A1, NELFE, SRRT, TWF2, DYNC1LI1, VCP, JMJD6, RPF1, GEMIN6, SRSF9, NONO, ENO1, EIF4G1, GEMIN4, DNAJC21, HSPA9, TKT, NXF1, PRPF18, HNRNPD, WDR83, MRPL21, DDX39A, CCNT1, NOP16, POLR2G, NOL11, WDR43, IMPDH1, WRAP53, CCDC43, EXOSC4, TRNAU1AP, UTP18, URB2, RPF2, RBM3, PRKRIP1, KEAP1, IGF2BP1, SF1, PRPF38B, TSEN34, YY1, SNRNP35, GNL3, DDX24, RPP30, CLK4, MRPL11, EBNA1BP2, TEX10, POLR2L, TPI1, MEX3B, MRPL54, ANXA2, MRPL41, GOLGB1, TGS1, EXOSC6, CORO1A, GRWD1, NOC4L, FRG1, PQBP1, MRPS7, CHTOP, DHX8, SBDS, SRSF2, LMNA, SOX2, PURB, UTP15, AARS2, GRB2, RPP25, SNRNP70, EIF4A3, PPIC, EIF3J, RPL21, TIMM50, TUBA3D, FASTKD4, DDX23, LDHA, NUCLEOLIN, DHX58, BYSL, MAP1B, HNRNPC, EIF5A2, NIFK, SART1, MAT2A, EIF3B, RBM39, TXNL4A, WDR46, WDR77, SNUPN, DNAJC8, CCDC86, LARP6, ZNHIT6, TRUB2, PDCD11, NFX1, ZMAT5, DBR1, SUPT6H, HOXB6, MRPS2, IMP4, CDK11B, DDX3Y, PTRH2, NOB1, RBM24, SNRPC, UTP3, DNMT1, RBBP6, RBM28, RC3H1, SLC4A1AP, RSL1D1, SERBP1, RBM44, PABPC1, PSMA6, TRMT2A, PUS1, NKRF, PHB1, NUDT4, CCT3, CELF2, NUDT16L1, XPO1, TBL3, NOP58, DAP3, TUBB4B, EXOSC5, TAF15, NOL6, RPL34, HARS2, RNMT, BZW1, GTPBP4, TSEN54, TRMT10A, PFN1, SURF2, EXOSC1, BSG, RRP7A, NUFIP1, FNDC3B, TFAM, GUF1, HERC5, LLPH, SF3B5, NOSIP, LASP1, PTCD1, DUS2, NIP7, MRPL12, SETD1A, KPNA2, TTC14, ABCF1, RTCB, PRP4K, UPF2, MYH9, MBD2, RPN1
